Paper: PMC6861289 (part 4 of 4)
Source: Rummagene, which extracts columns of genes from supplementary tables. Genes are given as human symbols even where the study used another organism, and not in the table's order.

Column: 41598_2019_53490_MOESM10_ESM.xlsx-Sheet1-Supp_Table_9_Log2_expression_of_genes_after_6_h; 41598_2019_53490_MOESM11_ESM.xlsx-90m_C_vIns_SB_InsSB-Unnamed_15; 41598_2019_53490_MOESM11_ESM.xlsx-6h_C_vIns_SB_InsSB-43_common_elements_in_6h_C_v_Ins_and_6h_C_v_SB
Caption: their expression regulated by insulin, SB431542 and insulin + SB431542 (Fig. 3B, Supplemental Table **9**)  Dataset 9
Genes (42): ATAD2 CCDC85B CD2BP2 CDH6 CEACAM1 CHRNA1 CKAP2L CTSB E2F8 ERRFI1 FABP5 FGF2 FMNL3 GGH GJA4 H2AC14 HDAC5 HLA-A IQGAP3 KHDRBS3 KIF4A MGLL MYO18A NOSIP NPR1 NUF2 PGF PLA2G4C PLAC8 PTGER4 QPCT RASSF7 SERPINE2 SLC16A5 SLC2A13 SLC2A6 SNAI2 STIL STK10 TSEN54 VAMP8 WDR19

Column: 41598_2019_53490_MOESM10_ESM.xlsx-Sheet1-Unnamed_4; 41598_2019_53490_MOESM11_ESM.xlsx-90m_C_vIns_SB_InsSB-Unnamed_16; 41598_2019_53490_MOESM11_ESM.xlsx-6h_C_vIns_SB_InsSB-210_common_elements_in_6h_C_v_Ins_6h_C_v_SB_and_6h_C_v_InsSB
Caption: their expression regulated by insulin, SB431542 and insulin + SB431542 (Fig. 3B, Supplemental Table **9**)  Dataset 9
Genes (208): ABCA9 ACSF2 ACTA2 ADAMTS1 ADGRF5 AFAP1L1 ALDH1A3 ANLN APLN APOL3 ARHGAP11A ARHGAP24 ARHGEF3 ARHGEF6 ARL4C ART4 ASPM ASXL3 ATP13A3 AURKA AVPI1 BIRC5 BMERB1 BMP2 BUB1 CA5B CASK CASP7 CCDC190 CCNA1 CCNB1 CCNB2 CCND2 CCRL2 CD109 CD34 CDH13 CDKN1C CENPE CENPF CEP55 CES2 CHST2 CKS2 CLCN7 CLEC1A CMBL COL12A1 COLEC12 CORO2A CPNE8 CRACD CSF1 CYBA CYYR1 DBNDD2 DCHS1 DIO2 DIPK2B DLGAP5 DMTN DTNA DUSP3 EFNA1 EFNB1 ELFN1 ENTREP1 EPN3 EPS8L2 ESPN F2RL1 FAM89A FAT1 FGF5 FHL1 GAS2L3 GDPD5 GPRC5B GREB1L GRK5 GRN GTSE1 H1-5 H3C8 HDAC9 HID1 HLX HMGA2 HMMR HOOK2 HSPA12B HSPA1A IFI27 INS IQCK ITGA4 ITPKB ITPR3 KIF11 KIF20B KIF23 KITLG KNL1 KRT7 LGALS9 LSS LYPD6 MDFIC MDK MED8 MERTK MEST MGP MICAL3 MKI67 MOSPD1 MPP7 MRAS MYBL2 MYOZ2 N4BP3 NDC80 NDRG1 NDRG4 NEDD4L NEDD9 NEGR1 NES NFIA NHSL3 NID2 NUSAP1 OAF OGFRL1 OLFML3 PAK6 PALD1 PBX1 PCDH12 PDE2A PGPEP1 PHLDA1 PHLDB2 PI16 PLAU PLCB1 PLCB4 PLCD3 PLEKHG1 PLEKHM1 PLK1 PLXNA4 PRC1 PRKAR2B PRR15 PTPRE RAB11FIP1 RAB3B RAI2 RASIP1 RELB RGS4 RHBDF2 RNF19A S1PR3 SCUBE1 SEMA3C SHROOM1 SLC12A2 SLC16A9 SLC1A1 SLC37A1 SLC38A1 SLC46A1 SLC6A15 SPAG5 SPECC1 SPOCD1 SPRED1 SPTA1 STMN3 SULF1 SULF2 SULT1B1 SULT1E1 SYNE1 SYNE3 TACC3 TBC1D24 TCIM TCP11L2 TFPI2 TGFA TMEM200C TNFAIP2 TNFSF10 TOP2A TPX2 TRIM2 TTC9 UAP1 UAP1L1 VASH1 VAT1L VSIR WARS1 ZFHX4 ZNF205

Column: 41598_2019_53490_MOESM10_ESM.xlsx-Sheet1-Unnamed_9; 41598_2019_53490_MOESM11_ESM.xlsx-90m_C_vIns_SB_InsSB-Unnamed_17; 41598_2019_53490_MOESM11_ESM.xlsx-6h_C_vIns_SB_InsSB-52_common_elements_in_6h_C_v_Ins_and_6h_C_v_InsSB
Caption: their expression regulated by insulin, SB431542 and insulin + SB431542 (Fig. 3B, Supplemental Table **9**)  Dataset 9
Genes (50): ADAM19 ADGRA2 ADPRM AFF3 ANTXR1 APBA1 APOBEC3A CDKN3 CENPU CENPW CHN2 CIC FADS2 GAB3 H2AC17 H2BC12 H2BC14 H2BC17 H2BC18 IFITM1 KIF15 KLF4 LAP3 LETMD1 LPXN MCM2 MMP15 MT1X NEXN PCLAF PDGFB PER3 POLA1 POLM PREX1 PRTG PTPRM RGCC RHOBTB3 SAMD15 SAXO4 SFRP1 SHISA3 SIRPB2 TIRAP TNFRSF21 TRANK1 TRIM16 TRNP1 ZNF133

Column: 41598_2019_53490_MOESM10_ESM.xlsx-Sheet1-Unnamed_13; 41598_2019_53490_MOESM11_ESM.xlsx-90m_C_vIns_SB_InsSB-Unnamed_18; 41598_2019_53490_MOESM11_ESM.xlsx-6h_C_vIns_SB_InsSB-662_common_elements_in_6h_C_v_SB_and_6h_C_v_InsSB
Caption: their expression regulated by insulin, SB431542 and insulin + SB431542 (Fig. 3B, Supplemental Table **9**)  Dataset 9
Genes (655): ABCA3 ABCA6 ABCB6 ABHD11 ABHD17C ABL1 ABL2 ACKR3 ACSL4 ADAMTS9 ADCY9 ADGRL2 ADTRP AGFG2 ALCAM ALDH1A1 ALDH4A1 ALPK3 ANGPTL4 ANKRD33B ANKRD50 ANKS1A APBB2 APOL1 APOL2 APOL6 ARAP3 AREL1 ARF4 ARHGAP23 ARHGAP26 ARHGAP27 ARIH2 ARL4A ARL5A ATOSB ATP13A2 ATP1B1 ATP6V0A1 ATP7B B3GALNT1 B3GALT4 B4GALT5 BCL2L1 BCL2L13 BCL9 BCORL1 BEND3 BGN BHLHE40 BIRC2 BIRC3 BMPR2 BPGM BTBD19 C17orf58 C1QTNF5 C1orf115 C1orf54 C21orf58 CABLES1 CALD1 CAMKK2 CAMSAP2 CARD11 CARHSP1 CARMIL1 CAVIN4 CBFB CBLB CCDC69 CCDC88C CCN2 CCND1 CCND3 CD47 CDC25B CDC42EP1 CDC42EP2 CDC42EP4 CDK14 CDON CEP126 CEP170 CERK CHST11 CITED2 CLCN4 CLDN5 CLU CMAS CMTM7 CNKSR3 COL1A2 COL5A1 CORO1B CORO2B CPA4 CPNE5 CPSF6 CSRP1 CTC1 CTDSPL CTNNB1 CTSC CTTNBP2NL CUTA CXADR CXCL1 CXCL2 CXCL8 DAAM1 DAB2IP DACH1 DBNDD1 DDIT4 DENND11 DENND4C DESI2 DGKA DHRS3 DIPK2A DIXDC1 DLC1 DLG1 DNAJB5 DOCK11 DOCK5 DOCK8 DOP1B DPP4 DSE DTX3L DTX4 DUSP14 DUSP23 DUSP4 DUSP5 E2F4 EBF1 EDN1 EEF2K EEIG1 EEIG2 EFNA5 ELK3 ENC1 ENDOD1 ENG ENO2 EPHB4 EPHX4 EPOR ERF ESM1 ETS2 ETV6 EVA1A EVA1C EXT1 EZR F2R FAAP100 FAM107A FAM117B FAM20C FAR2 FAS FAT4 FAXDC2 FBLIM1 FBLN5 FBXL16 FBXO32 FCHSD1 FDXR FES FHL3 FIG4 FKBP11 FLOT2 FLT1 FLYWCH1 FN3K FNDC3B FNDC4 FOXC1 FOXC2 FOXO3 FOXRED2 FOXS1 FRY FSTL3 FYN FZD1 FZD8 GABBR2 GADD45B GALNT10 GALNT15 GATAD2B GCNT1 GDF15 GDF6 GJA1 GJA5 GLRX GPD1L GPR162 GPR4 GRB14 GRINA HDGFL3 HELZ2 HES1 HES2 HEY2 HHIP HIVEP1 HIVEP2 HMGB1 HMGN4 HMOX1 HNRNPA0 HNRNPM HNRNPR HOXB8 HRH1 HSD3B7 HSPA1B HYAL2 HYCC1 ICAM1 ICAM2 IFI44 IFIT2 IFIT3 IFITM2 IFITM3 IGFBP2 IGFBP5 IL27RA INHBA INKA2 INPP1 IRF1 IRF6 IRF7 IRS2 ISG20 ITGA3 ITGA5 ITGA6 ITGAV ITGB3 ITGB4 ITGB8 ITSN2 JADE2 JAG1 JAG2 JUND KANK1 KAT2B KCNAB1 KCNJ2 KCTD12 KCTD16 KDM5B KDM7A KDR KHNYN KIF19 KIF20A KIF21A KLF10 KLF2 KLF6 KLHDC8B KLHL13 KLHL24 KRT80 LDAF1 LDB1 LDLR LDLRAP1 LFNG LGALS3 LGR4 LIMS1 LIPG LMCD1 LMNB2 LPCAT2 LPCAT4 LRATD2 LRFN4 LRRC8A LRRC8B LRSAM1 LTBR LURAP1L LUZP1 LYL1 LYN LYPD1 LYVE1 MAF MAFB MAFK MAGI1 MAMDC2 MAMLD1 MAN1A1 MAP1S MAP2 MAP3K5 MAP7D1 MARVELD1 MAST4 MCAM MCTP1 MDFI MECOM MEIS2 MEPCE MEX3A MEX3C MEX3D MGAT4A MIA2 MIEF2 MINDY2 MIPOL1 MLKL MPC1 MPZL2 MT1E MT2A MTF2 MTHFD1L MTMR6 MTSS2 MTURN MVP MYLK2 MYO10 MYO1E MYO5C MYOM3 MYRIP NAA50 NAGS NAV1 NBEAL2 NCOR2 NCR3LG1 NDST1 NEK7 NEU1 NFATC4 NFKB2 NFYA NHSL1 NIPAL3 NLGN4Y NMI NOL4L NPC1 NR1I3 NR3C1 NR5A2 NRARP NREP NRIP1 NRK NRROS NRXN3 NTHL1 NTSR1 NYNRIN OAS1 OPTN ORAI3 OSBPL10 OSBPL3 OSGIN2 OSMR P2RX4 P2RX7 P4HA3 PAIP2 PALLD PARD6A PARP12 PARP14 PBX3 PCBP4 PCDH1 PCGF3 PCYT2 PDE6D PDGFA PDGFC PDK4 PDLIM1 PDLIM7 PDP1 PECAM1 PELI1 PELI2 PEMT PGM2L1 PHC2 PHLDB1 PHLPP1 PIK3R3 PLA2G15 PLA2G4A PLAGL1 PLEKHF1 PLIN2 PLK2 PLK3 PLOD2 PLXNA2 PMEPA1 PMP22 PNO1 POU2F2 PPARA PPARD PPL PPM1H PPP1R13L PPP1R15A PPP1R3B PPP1R3C PPP2R5B PREP PREX2 PRICKLE4 PROX1 PRRC1 PRSS12 PRUNE2 PRXL2B PRXL2C PTGS2 PTPN12 PTPRG PTPRH PTPRJ PTPRK PUM1 RAB11A RAB29 RAB3IL1 RAD50 RAI14 RAPGEF5 RARG RASSF2 RCC2 RESF1 REST RETSAT RFK RFTN1 RFX2 RGS3 RHBDF1 RHOB RHOBTB1 RIMS2 RIN1 RNASE1 RND1 RNF121 RNF125 RNF144B RNF149 RNF44 ROR1 RSPO3 RSPRY1 RTKN RUNX1 SAMD10 SAMHD1 SAMSN1 SAP30L SARM1 SCN5A SCN9A SCRN1 SDC4 SDCBP SEC24A SEC24D SELPLG SEMA3F SEMA6B SENP7 SERINC5 SERP1 SERPINB2 SFPQ SFXN3 SGO2 SH3BP4 SH3BP5 SH3GL1 SH3RF3 SH3TC2 SIK1 SINHCAF SIX4 SKIL SLC12A7 SLC16A2 SLC17A5 SLC26A11 SLC29A1 SLC2A12 SLC30A4 SLC30A7 SLC39A7 SLC46A3 SLC4A11 SLC4A7 SLC7A2 SLCO4A1 SMAD1 SMAD6 SMAD7 SMARCC1 SMURF2 SNAI1 SOBP SORBS1 SORT1 SOX4 SPATA13 SPDL1 SPHK1 SPIN1 SPIN2B SPSB1 SQSTM1 SRGAP1 SRPX2 ST3GAL1 ST3GAL5 ST6GAL1 ST6GALNAC1 STC1 STC2 STEAP1B STING1 STK24 STK38L STX11 STX4 STX6 STX7 STXBP1 SYNE3 SYNGR3 SYT1 SYT9 TACC1 TACC2 TACSTD2 TAP1 TBC1D16 TBL1XR1 TEAD2 TEAD4 TES TFEB TGFB1 TGFB2 TGFBR3 TGIF1 THBD THSD7A TIA1 TIPE3 TLE3 TM4SF1 TM4SF18 TMC6 TMCC3 TMEM140 TMEM179B TMEM35A TMEM63B TMOD2 TNFAIP3 TNFRSF10C TNFRSF14 TNFSF13 TNFSF15 TOB1 TOR3A TPD52 TPM1 TPPP TRIB3 TRIM25 TRMT10C TSPAN5 TSPAN6 TUBB2A TULP4 UBE2S UCK2 UCP2 UGDH USP33 VCAN VEGFA VIPR1 VWCE WDR43 WDR81 WFS1 WSCD1 WWP1 WWTR1 XIRP2 XYLT2 YAE1 YIPF5 ZBED4 ZBTB22 ZBTB38 ZCCHC2 ZFHX3 ZMYM2 ZNF146 ZNF175 ZNF260 ZNF346 ZNF48 ZNF618 ZNF644 ZNF697 ZNF704 ZNF770 ZNF792 ZNF827 ZNF92 ZSCAN2

Column: 41598_2019_53490_MOESM17_ESM.xlsx-Sheet1-Supplemental_Table_16_Primers_used_for_qRT-PCR_analyses_of_genes
Caption: using Primer390,91 or taken from the PrimerBank database92,93, and are presented in Supplemental Table **16**  Dataset 16
Genes (22): ABL2 BHLHE40 CCN2 CITED2 DDIT4 EHD4 ESM1 F2RL1 HIVEP1 HRH1 IRS2 MAP1S MERTK NRARP PDGFA PHLDA1 PTGS2 RPL13 SMAD7 SNAI2 SPATA13 TNFSF10

Column: 41598_2019_53490_MOESM11_ESM.xlsx-90m_C_vIns_SB_InsSB-Unnamed_3; 41598_2019_53490_MOESM9_ESM.xlsx-Sheet1-Unnamed_5
Caption: 6 h after adding insulin. As shown in Fig. 3C (left) and Supplemental Table **10**  Dataset 10
Genes (41): ABCA1 AMPH ATAD2 BST2 CDKN2A CELSR1 CERKL CHRNA1 COL4A6 CPS1 FAM53B FAT1 FLT4 GBP1 H2AC13 HDAC5 HMMR MALL MICAL1 MYOZ2 NDC80 NLGN4Y NPTX1 PEX16 PGM1 PREX1 RARA RCC1 SAP30L SERINC5 SHISA9 SNAI2 SPATA20 STK32B STXBP2 TCIM UACA UTRN VCAN ZKSCAN4 ZNF836

Column: 41598_2019_53490_MOESM11_ESM.xlsx-90m_C_vIns_SB_InsSB-Unnamed_4; 41598_2019_53490_MOESM9_ESM.xlsx-Sheet1-Supp_Table_8_Log2_expression_of_genes_at_90_min
Caption: 6 h after adding insulin. As shown in Fig. 3C (left) and Supplemental Table **10**  Dataset 10
Genes (191): ABCA9 ABCC9 ABCG1 ABLIM1 ACE ADAM19 ADGRA2 AFAP1L1 ALDH1A1 ALDH1A3 ANTXR1 APOL3 ARHGAP24 ARHGAP32 ARL4C ARMCX2 ART4 ASXL3 CACNG7 CASK CCNA1 CCND2 CD109 CD34 CDH13 CDH6 CDKN1C CENPU CEP55 CHST2 CLEC1A CLSTN3 CMBL COL12A1 COLEC12 CRACD CSF1 CTC1 CTSB CTSC CYBA CYYR1 DACH1 DBNDD2 DCHS1 DELE1 DLGAP5 DMTN DOCK11 DOP1B DSEL DTX4 DUSP3 EDIL3 EFNB1 ELFN1 EPN3 ESPN ESX1 ETS2 F2RL1 FABP5 FAM89A FBXO32 FHL1 FLYWCH1 GABBR2 GAREM2 GAS2L3 GBP4 GGH GLCE GPRC5B GREB1L H1-3 H1-5 H2AC14 H2AC17 H2BC18 H4C13 HDAC9 HID1 HLA-A HOMER3 HOXB8 HSPA12B IFI27 IGFBP5 IL33R INS IQCK ITGA4 ITPKB JCAD JUP KHDRBS3 KITLG KLF2 LGALS9 LONRF3 LRRC32 LYPD1 LYPD6 MAMDC2 MAOA MDK MGARP MGP MKI67 MMP15 MPP7 N4BP3 NAV2 NDRG1 NDRG4 NDST1 NEDD4L NEFH NID2 NOSIP NRCAM NUSAP1 OGFRL1 PALD1 PCDH12 PDE2A PGF PHLDA1 PI16 PITPNM1 PLA2G4C PLAU PLCB1 PLEKHF1 PLEKHM1 PREX2 PRKAB1 PTGS1 PTK7 PYGL RAB3B RAI2 RELB RHOBTB3 RNF144A ROBO4 SAMHD1 SAMSN1 SERPINE2 SFRP1 SIM2 SLC10A7 SLC12A2 SLC16A9 SLC37A1 SLC38A1 SLC4A11 SLC6A15 SPAG5 SPECC1 SPOCD1 SPOCK1 SPTA1 SRGAP1 STMN3 SULF1 SULF2 SYNE1 SYT9 TACC3 TCP11L2 TFPI2 TGFA TGFBI TMEM200C TMEM63B TNFAIP2 TNFSF10 TNFSF15 TNIK TRIM16 TTC9 UHRF1 VASH1 VAT1L WARS1 WNK4 YPEL2 ZFHX4 ZNF205 ZNF764

Column: 41598_2019_53490_MOESM11_ESM.xlsx-90m_C_vIns_SB_InsSB-Unnamed_5; 41598_2019_53490_MOESM9_ESM.xlsx-Sheet1-Unnamed_9
Caption: 6 h after adding insulin. As shown in Fig. 3C (left) and Supplemental Table **10**  Dataset 10
Genes (53): ADGRG6 ANOS1 APOL4 ARHGEF15 ARHGEF6 BMERB1 C1orf54 CEACAM1 CHST1 CREB3L1 EDA2R EGR1 FBLN5 FKBP11 GIMAP8 GTSE1 H1-1 H2AC11 H2AC16 H2BC13 IER3 KLF4 MAN1A1 MICAL3 MN1 MT1X MTURN MVB12B MYBL2 NES NR2F6 NT5E OPTN PAK1 PBX1 PLK1 PLVAP RAD51AP1 RASSF2 SIPA1 SLC2A13 SLC39A6 SMIM10 SMPDL3A SORT1 TMEM37 TRAF5 TSHZ3 TSPAN12 UBE2S UNC5B USP54 VWA1

Column: 41598_2019_53490_MOESM11_ESM.xlsx-90m_C_vIns_SB_InsSB-Unnamed_6; 41598_2019_53490_MOESM9_ESM.xlsx-Sheet1-Unnamed_13
Caption: 6 h after adding insulin. As shown in Fig. 3C (left) and Supplemental Table **10**  Dataset 10
Genes (247): ABCA6 ABL1 ABL2 ACTA2 ADAMTS1 AMACR ANGPTL4 ANKRD1 ANKRD50 APBA2 ARHGEF3 ARL4A ARL5A ATP13A3 AVPI1 BCL6 BCORL1 BHLHE40 BIRC2 BMP2 BPGM CA5B CABLES1 CARHSP1 CAVIN4 CCL2 CCN2 CCNB1 CDC42EP4 CENPI CIC CITED2 CLCN4 CLCN7 CORO1B CTHRC1 CXADR DAAM1 DDIT4 DEPP1 DHRS3 DHRS9 DIPK2B DLC1 DNAJA4 DUSP5 EDN1 EEIG2 EHD3 EMCN ENC1 ENTREP1 EPB41L2 EPOR ESM1 ETV4 ETV6 EXTL3 FADS2 FAM171A2 FANCE FARP1 FAXDC2 FBLIM1 FIS1 FLT1 FOSL1 FOXA1 FOXC1 FOXC2 FOXO3 FOXS1 FSTL3 FZD8 GAB3 GADD45B GCNT1 GDF15 GDF3 GDF6 GJA1 GJA5 GPR4 GRINA H2AC4 H2BC12 H2BC14 H3C8 HECW2 HES1 HIVEP1 HIVEP2 HMGN3 HMOX1 HRH1 HTR1D IFIT2 INHBA INSYN2B IRF2BPL IRS2 ITGB8 JUND KANK1 KDR KLF10 LIMS1 LIPG LMNB1 LNX2 LRATD2 LSM5 LSS LURAP1L LUZP1 LYN MAF MAFK MARVELD1 MBNL2 MCM8 MEF2A MEGF9 MERTK MIEF2 MPHOSPH10 MRAS MYC MYPN NAGS NEDD9 NEK7 NFIX NHSL3 NOCT NOL4L NR3C1 NRARP OAS1 ORAI1 ORAI3 PAK1IP1 PALLD PCBP4 PCDH9 PCDHB5 PDGFA PDK4 PDLIM1 PELI1 PER2 PFKFB3 PIAS4 PLCD3 PLEKHG1 PLIN2 PLK2 PLK3 PLOD2 PMEPA1 PNO1 PNPT1 PPP1R16B PPP1R3B PRAG1 PRICKLE2 PRPF38A PRR15 PTGS2 PTPRE PTTG1 PUM3 RAB11FIP1 RARG RBM28 RBMS1 RESF1 RETSAT RFX2 RGS3 RHBDF2 RHOB RND1 RNF19A RP1L1 RUNX1 SC5D SERINC2 SGK1 SGO2 SH3BP5 SHISA2 SIK1 SKIL SLC17A5 SLC25A32 SLC2A6 SLC46A1 SLC7A2 SLFN5 SMAD6 SMAD7 SMC2 SMOC1 SMURF2 SNAI1 SNX30 SOX4 SPATA13 SPDL1 SPSB1 SQSTM1 SRF ST3GAL5 STC1 STC2 STK17A STK38L SULT1B1 TACC1 TAP1 TGFBR3 THBD TIE1 TIPARP TNFRSF10C TOB1 TRIM2 TRIM24 TRIM56 TRMT10C TXNIP UAP1L1 UCK2 USP48 VAT1 WDR43 WDR81 WEE1 YIPF5 YPEL3 ZBTB22 ZNF175 ZNF697 ZNF792 ZNF92 ZSWIM6

Column: 41598_2019_53490_MOESM11_ESM.xlsx-90m_C_vIns_SB_InsSB-Unnamed_8
Caption: 6 h after adding insulin. As shown in Fig. 3C (left) and Supplemental Table **10**  Dataset 10
Genes (532): ABCA1 ABCA6 ABCA9 ABCC9 ABCG1 ABL1 ABL2 ABLIM1 ACE ACTA2 ADAM19 ADAMTS1 ADGRA2 ADGRG6 AFAP1L1 ALDH1A1 ALDH1A3 AMACR AMPH ANGPTL4 ANKRD1 ANKRD50 ANOS1 ANTXR1 APBA2 APOL3 APOL4 ARHGAP24 ARHGAP32 ARHGEF15 ARHGEF3 ARHGEF6 ARL4A ARL4C ARL5A ARMCX2 ART4 ASXL3 ATAD2 ATP13A3 AVPI1 BCL6 BCORL1 BHLHE40 BIRC2 BMERB1 BMP2 BPGM BST2 C1orf54 CA5B CABLES1 CACNG7 CARHSP1 CASK CAVIN4 CCL2 CCN2 CCNA1 CCNB1 CCND2 CD109 CD34 CDC42EP4 CDH13 CDH6 CDKN1C CDKN2A CEACAM1 CELSR1 CENPI CENPU CEP55 CERKL CHRNA1 CHST1 CHST2 CIC CITED2 CLCN4 CLCN7 CLEC1A CLSTN3 CMBL COL12A1 COL4A6 COLEC12 CORO1B CPS1 CRACD CREB3L1 CSF1 CTC1 CTHRC1 CTSB CTSC CXADR CYBA CYYR1 DAAM1 DACH1 DBNDD2 DCHS1 DDIT4 DELE1 DEPP1 DHRS3 DHRS9 DIPK2B DLC1 DLGAP5 DMTN DNAJA4 DOCK11 DOP1B DSEL DTX4 DUSP3 DUSP5 EDA2R EDIL3 EDN1 EEIG2 EFNB1 EGR1 EHD3 ELFN1 EMCN ENC1 ENTREP1 EPB41L2 EPN3 EPOR ESM1 ESPN ESX1 ETS2 ETV4 ETV6 EXTL3 F2RL1 FABP5 FADS2 FAM171A2 FAM53B FAM89A FANCE FARP1 FAT1 FAXDC2 FBLIM1 FBLN5 FBXO32 FHL1 FIS1 FKBP11 FLT1 FLT4 FLYWCH1 FOSL1 FOXA1 FOXC1 FOXC2 FOXO3 FOXS1 FSTL3 FZD8 GAB3 GABBR2 GADD45B GAREM2 GAS2L3 GBP1 GBP4 GCNT1 GDF15 GDF3 GDF6 GGH GIMAP8 GJA1 GJA5 GLCE GPR4 GPRC5B GREB1L GRINA GTSE1 H1-1 H1-3 H1-5 H2AC11 H2AC13 H2AC14 H2AC16 H2AC17 H2AC4 H2BC12 H2BC13 H2BC14 H2BC18 H3C8 H4C13 HDAC5 HDAC9 HECW2 HES1 HID1 HIVEP1 HIVEP2 HLA-A HMGN3 HMMR HMOX1 HOMER3 HOXB8 HRH1 HSPA12B HTR1D IER3 IFI27 IFIT2 IGFBP5 IL33R INHBA INS INSYN2B IQCK IRF2BPL IRS2 ITGA4 ITGB8 ITPKB JCAD JUND JUP KANK1 KDR KHDRBS3 KITLG KLF10 KLF2 KLF4 LGALS9 LIMS1 LIPG LMNB1 LNX2 LONRF3 LRATD2 LRRC32 LSM5 LSS LURAP1L LUZP1 LYN LYPD1 LYPD6 MAF MAFK MALL MAMDC2 MAN1A1 MAOA MARVELD1 MBNL2 MCM8 MDK MEF2A MEGF9 MERTK MGARP MGP MICAL1 MICAL3 MIEF2 MKI67 MMP15 MN1 MPHOSPH10 MPP7 MRAS MT1X MTURN MVB12B MYBL2 MYC MYOZ2 MYPN N4BP3 NAGS NAV2 NDC80 NDRG1 NDRG4 NDST1 NEDD4L NEDD9 NEFH NEK7 NES NFIX NHSL3 NID2 NLGN4Y NOCT NOL4L NOSIP NPTX1 NR2F6 NR3C1 NRARP NRCAM NT5E NUSAP1 OAS1 OGFRL1 OPTN ORAI1 ORAI3 PAK1 PAK1IP1 PALD1 PALLD PBX1 PCBP4 PCDH12 PCDH9 PCDHB5 PDE2A PDGFA PDK4 PDLIM1 PELI1 PER2 PEX16 PFKFB3 PGF PGM1 PHLDA1 PI16 PIAS4 PITPNM1 PLA2G4C PLAU PLCB1 PLCD3 PLEKHF1 PLEKHG1 PLEKHM1 PLIN2 PLK1 PLK2 PLK3 PLOD2 PLVAP PMEPA1 PNO1 PNPT1 PPP1R16B PPP1R3B PRAG1 PREX1 PREX2 PRICKLE2 PRKAB1 PRPF38A PRR15 PTGS1 PTGS2 PTK7 PTPRE PTTG1 PUM3 PYGL RAB11FIP1 RAB3B RAD51AP1 RAI2 RARA RARG RASSF2 RBM28 RBMS1 RCC1 RELB RESF1 RETSAT RFX2 RGS3 RHBDF2 RHOB RHOBTB3 RND1 RNF144A RNF19A ROBO4 RP1L1 RUNX1 SAMHD1 SAMSN1 SAP30L SC5D SERINC2 SERINC5 SERPINE2 SFRP1 SGK1 SGO2 SH3BP5 SHISA2 SHISA9 SIK1 SIM2 SIPA1 SKIL SLC10A7 SLC12A2 SLC16A9 SLC17A5 SLC25A32 SLC2A13 SLC2A6 SLC37A1 SLC38A1 SLC39A6 SLC46A1 SLC4A11 SLC6A15 SLC7A2 SLFN5 SMAD6 SMAD7 SMC2 SMIM10 SMOC1 SMPDL3A SMURF2 SNAI1 SNAI2 SNX30 SORT1 SOX4 SPAG5 SPATA13 SPATA20 SPDL1 SPECC1 SPOCD1 SPOCK1 SPSB1 SPTA1 SQSTM1 SRF SRGAP1 ST3GAL5 STC1 STC2 STK17A STK32B STK38L STMN3 STXBP2 SULF1 SULF2 SULT1B1 SYNE1 SYT9 TACC1 TACC3 TAP1 TCIM TCP11L2 TFPI2 TGFA TGFBI TGFBR3 THBD TIE1 TIPARP TMEM200C TMEM37 TMEM63B TNFAIP2 TNFRSF10C TNFSF10 TNFSF15 TNIK TOB1 TRAF5 TRIM16 TRIM2 TRIM24 TRIM56 TRMT10C TSHZ3 TSPAN12 TTC9 TXNIP UACA UAP1L1 UBE2S UCK2 UHRF1 UNC5B USP48 USP54 UTRN VASH1 VAT1 VAT1L VCAN VWA1 WARS1 WDR43 WDR81 WEE1 WNK4 YIPF5 YPEL2 YPEL3 ZBTB22 ZFHX4 ZKSCAN4 ZNF175 ZNF205 ZNF697 ZNF764 ZNF792 ZNF836 ZNF92 ZSWIM6

Column: 41598_2019_53490_MOESM11_ESM.xlsx-90m_C_vIns_SB_InsSB-Unnamed_20; 41598_2019_53490_MOESM11_ESM.xlsx-6h_C_vIns_SB_InsSB-967_all6h_LAPS
Caption: 6 h after adding insulin. As shown in Fig. 3C (left) and Supplemental Table **10**  Dataset 10
Genes (954): ABCA3 ABCA6 ABCA9 ABCB6 ABHD11 ABHD17C ABL1 ABL2 ACKR3 ACSF2 ACSL4 ACTA2 ADAM19 ADAMTS1 ADAMTS9 ADCY9 ADGRA2 ADGRF5 ADGRL2 ADPRM ADTRP AFAP1L1 AFF3 AGFG2 ALCAM ALDH1A1 ALDH1A3 ALDH4A1 ALPK3 ANGPTL4 ANKRD33B ANKRD50 ANKS1A ANLN ANTXR1 APBA1 APBB2 APLN APOBEC3A APOL1 APOL2 APOL3 APOL6 ARAP3 AREL1 ARF4 ARHGAP11A ARHGAP23 ARHGAP24 ARHGAP26 ARHGAP27 ARHGEF3 ARHGEF6 ARIH2 ARL4A ARL4C ARL5A ART4 ASPM ASXL3 ATAD2 ATOSB ATP13A2 ATP13A3 ATP1B1 ATP6V0A1 ATP7B AURKA AVPI1 B3GALNT1 B3GALT4 B4GALT5 BCL2L1 BCL2L13 BCL9 BCORL1 BEND3 BGN BHLHE40 BIRC2 BIRC3 BIRC5 BMERB1 BMP2 BMPR2 BPGM BTBD19 BUB1 C17orf58 C1QTNF5 C1orf115 C1orf54 C21orf58 CA5B CABLES1 CALD1 CAMKK2 CAMSAP2 CARD11 CARHSP1 CARMIL1 CASK CASP7 CAVIN4 CBFB CBLB CCDC190 CCDC69 CCDC85B CCDC88C CCN2 CCNA1 CCNB1 CCNB2 CCND1 CCND2 CCND3 CCRL2 CD109 CD2BP2 CD34 CD47 CDC25B CDC42EP1 CDC42EP2 CDC42EP4 CDH13 CDH6 CDK14 CDKN1C CDKN3 CDON CEACAM1 CENPE CENPF CENPU CENPW CEP126 CEP170 CEP55 CERK CES2 CHN2 CHRNA1 CHST11 CHST2 CIC CITED2 CKAP2L CKS2 CLCN4 CLCN7 CLDN5 CLEC1A CLU CMAS CMBL CMTM7 CNKSR3 COL12A1 COL1A2 COL5A1 COLEC12 CORO1B CORO2A CORO2B CPA4 CPNE5 CPNE8 CPSF6 CRACD CSF1 CSRP1 CTC1 CTDSPL CTNNB1 CTSB CTSC CTTNBP2NL CUTA CXADR CXCL1 CXCL2 CXCL8 CYBA CYYR1 DAAM1 DAB2IP DACH1 DBNDD1 DBNDD2 DCHS1 DDIT4 DENND11 DENND4C DESI2 DGKA DHRS3 DIO2 DIPK2A DIPK2B DIXDC1 DLC1 DLG1 DLGAP5 DMTN DNAJB5 DOCK11 DOCK5 DOCK8 DOP1B DPP4 DSE DTNA DTX3L DTX4 DUSP14 DUSP23 DUSP3 DUSP4 DUSP5 E2F4 E2F8 EBF1 EDN1 EEF2K EEIG1 EEIG2 EFNA1 EFNA5 EFNB1 ELFN1 ELK3 ENC1 ENDOD1 ENG ENO2 ENTREP1 EPHB4 EPHX4 EPN3 EPOR EPS8L2 ERF ERRFI1 ESM1 ESPN ETS2 ETV6 EVA1A EVA1C EXT1 EZR F2R F2RL1 FAAP100 FABP5 FADS2 FAM107A FAM117B FAM20C FAM89A FAR2 FAS FAT1 FAT4 FAXDC2 FBLIM1 FBLN5 FBXL16 FBXO32 FCHSD1 FDXR FES FGF2 FGF5 FHL1 FHL3 FIG4 FKBP11 FLOT2 FLT1 FLYWCH1 FMNL3 FN3K FNDC3B FNDC4 FOXC1 FOXC2 FOXO3 FOXRED2 FOXS1 FRY FSTL3 FYN FZD1 FZD8 GAB3 GABBR2 GADD45B GALNT10 GALNT15 GAS2L3 GATAD2B GCNT1 GDF15 GDF6 GDPD5 GGH GJA1 GJA4 GJA5 GLRX GPD1L GPR162 GPR4 GPRC5B GRB14 GREB1L GRINA GRK5 GRN GTSE1 H1-5 H2AC14 H2AC17 H2BC12 H2BC14 H2BC17 H2BC18 H3C8 HDAC5 HDAC9 HDGFL3 HELZ2 HES1 HES2 HEY2 HHIP HID1 HIVEP1 HIVEP2 HLA-A HLX HMGA2 HMGB1 HMGN4 HMMR HMOX1 HNRNPA0 HNRNPM HNRNPR HOOK2 HOXB8 HRH1 HSD3B7 HSPA12B HSPA1A HSPA1B HYAL2 HYCC1 ICAM1 ICAM2 IFI27 IFI44 IFIT2 IFIT3 IFITM1 IFITM2 IFITM3 IGFBP2 IGFBP5 IL27RA INHBA INKA2 INPP1 INS IQCK IQGAP3 IRF1 IRF6 IRF7 IRS2 ISG20 ITGA3 ITGA4 ITGA5 ITGA6 ITGAV ITGB3 ITGB4 ITGB8 ITPKB ITPR3 ITSN2 JADE2 JAG1 JAG2 JUND KANK1 KAT2B KCNAB1 KCNJ2 KCTD12 KCTD16 KDM5B KDM7A KDR KHDRBS3 KHNYN KIF11 KIF15 KIF19 KIF20A KIF20B KIF21A KIF23 KIF4A KITLG KLF10 KLF2 KLF4 KLF6 KLHDC8B KLHL13 KLHL24 KNL1 KRT7 KRT80 LAP3 LDAF1 LDB1 LDLR LDLRAP1 LETMD1 LFNG LGALS3 LGALS9 LGR4 LIMS1 LIPG LMCD1 LMNB2 LPCAT2 LPCAT4 LPXN LRATD2 LRFN4 LRRC8A LRRC8B LRSAM1 LSS LTBR LURAP1L LUZP1 LYL1 LYN LYPD1 LYPD6 LYVE1 MAF MAFB MAFK MAGI1 MAMDC2 MAMLD1 MAN1A1 MAP1S MAP2 MAP3K5 MAP7D1 MARVELD1 MAST4 MCAM MCM2 MCTP1 MDFI MDFIC MDK MECOM MED8 MEIS2 MEPCE MERTK MEST MEX3A MEX3C MEX3D MGAT4A MGLL MGP MIA2 MICAL3 MIEF2 MINDY2 MIPOL1 MKI67 MLKL MMP15 MOSPD1 MPC1 MPP7 MPZL2 MRAS MT1E MT1X MT2A MTF2 MTHFD1L MTMR6 MTSS2 MTURN MVP MYBL2 MYLK2 MYO10 MYO18A MYO1E MYO5C MYOM3 MYOZ2 MYRIP N4BP3 NAA50 NAGS NAV1 NBEAL2 NCOR2 NCR3LG1 NDC80 NDRG1 NDRG4 NDST1 NEDD4L NEDD9 NEGR1 NEK7 NES NEU1 NEXN NFATC4 NFIA NFKB2 NFYA NHSL1 NHSL3 NID2 NIPAL3 NLGN4Y NMI NOL4L NOSIP NPC1 NPR1 NR1I3 NR3C1 NR5A2 NRARP NREP NRIP1 NRK NRROS NRXN3 NTHL1 NTSR1 NUF2 NUSAP1 NYNRIN OAF OAS1 OGFRL1 OLFML3 OPTN ORAI3 OSBPL10 OSBPL3 OSGIN2 OSMR P2RX4 P2RX7 P4HA3 PAIP2 PAK6 PALD1 PALLD PARD6A PARP12 PARP14 PBX1 PBX3 PCBP4 PCDH1 PCDH12 PCGF3 PCLAF PCYT2 PDE2A PDE6D PDGFA PDGFB PDGFC PDK4 PDLIM1 PDLIM7 PDP1 PECAM1 PELI1 PELI2 PEMT PER3 PGF PGM2L1 PGPEP1 PHC2 PHLDA1 PHLDB1 PHLDB2 PHLPP1 PI16 PIK3R3 PLA2G15 PLA2G4A PLA2G4C PLAC8 PLAGL1 PLAU PLCB1 PLCB4 PLCD3 PLEKHF1 PLEKHG1 PLEKHM1 PLIN2 PLK1 PLK2 PLK3 PLOD2 PLXNA2 PLXNA4 PMEPA1 PMP22 PNO1 POLA1 POLM POU2F2 PPARA PPARD PPL PPM1H PPP1R13L PPP1R15A PPP1R3B PPP1R3C PPP2R5B PRC1 PREP PREX1 PREX2 PRICKLE4 PRKAR2B PROX1 PRR15 PRRC1 PRSS12 PRTG PRUNE2 PRXL2B PRXL2C PTGER4 PTGS2 PTPN12 PTPRE PTPRG PTPRH PTPRJ PTPRK PTPRM PUM1 QPCT RAB11A RAB11FIP1 RAB29 RAB3B RAB3IL1 RAD50 RAI14 RAI2 RAPGEF5 RARG RASIP1 RASSF2 RASSF7 RCC2 RELB RESF1 REST RETSAT RFK RFTN1 RFX2 RGCC RGS3 RGS4 RHBDF1 RHBDF2 RHOB RHOBTB1 RHOBTB3 RIMS2 RIN1 RNASE1 RND1 RNF121 RNF125 RNF144B RNF149 RNF19A RNF44 ROR1 RSPO3 RSPRY1 RTKN RUNX1 S1PR3 SAMD10 SAMD15 SAMHD1 SAMSN1 SAP30L SARM1 SAXO4 SCN5A SCN9A SCRN1 SCUBE1 SDC4 SDCBP SEC24A SEC24D SELPLG SEMA3C SEMA3F SEMA6B SENP7 SERINC5 SERP1 SERPINB2 SERPINE2 SFPQ SFRP1 SFXN3 SGO2 SH3BP4 SH3BP5 SH3GL1 SH3RF3 SH3TC2 SHISA3 SHROOM1 SIK1 SINHCAF SIRPB2 SIX4 SKIL SLC12A2 SLC12A7 SLC16A2 SLC16A5 SLC16A9 SLC17A5 SLC1A1 SLC26A11 SLC29A1 SLC2A12 SLC2A13 SLC2A6 SLC30A4 SLC30A7 SLC37A1 SLC38A1 SLC39A7 SLC46A1 SLC46A3 SLC4A11 SLC4A7 SLC6A15 SLC7A2 SLCO4A1 SMAD1 SMAD6 SMAD7 SMARCC1 SMURF2 SNAI1 SNAI2 SOBP SORBS1 SORT1 SOX4 SPAG5 SPATA13 SPDL1 SPECC1 SPHK1 SPIN1 SPIN2B SPOCD1 SPRED1 SPSB1 SPTA1 SQSTM1 SRGAP1 SRPX2 ST3GAL1 ST3GAL5 ST6GAL1 ST6GALNAC1 STC1 STC2 STEAP1B STIL STING1 STK10 STK24 STK38L STMN3 STX11 STX4 STX6 STX7 STXBP1 SULF1 SULF2 SULT1B1 SULT1E1 SYNE1 SYNE3 SYNGR3 SYT1 SYT9 TACC1 TACC2 TACC3 TACSTD2 TAP1 TBC1D16 TBC1D24 TBL1XR1 TCIM TCP11L2 TEAD2 TEAD4 TES TFEB TFPI2 TGFA TGFB1 TGFB2 TGFBR3 TGIF1 THBD THSD7A TIA1 TIPE3 TIRAP TLE3 TM4SF1 TM4SF18 TMC6 TMCC3 TMEM140 TMEM179B TMEM200C TMEM35A TMEM63B TMOD2 TNFAIP2 TNFAIP3 TNFRSF10C TNFRSF14 TNFRSF21 TNFSF10 TNFSF13 TNFSF15 TOB1 TOP2A TOR3A TPD52 TPM1 TPPP TPX2 TRANK1 TRIB3 TRIM16 TRIM2 TRIM25 TRMT10C TRNP1 TSEN54 TSPAN5 TSPAN6 TTC9 TUBB2A TULP4 UAP1 UAP1L1 UBE2S UCK2 UCP2 UGDH USP33 VAMP8 VASH1 VAT1L VCAN VEGFA VIPR1 VSIR VWCE WARS1 WDR19 WDR43 WDR81 WFS1 WSCD1 WWP1 WWTR1 XIRP2 XYLT2 YAE1 YIPF5 ZBED4 ZBTB22 ZBTB38 ZCCHC2 ZFHX3 ZFHX4 ZMYM2 ZNF133 ZNF146 ZNF175 ZNF205 ZNF260 ZNF346 ZNF48 ZNF618 ZNF644 ZNF697 ZNF704 ZNF770 ZNF792 ZNF827 ZNF92 ZSCAN2
